Paper: PMC12885063
Source: Rummagene, which extracts columns of genes from supplementary tables. Genes are given as human symbols even where the study used another organism, and not in the table's order.

Column: v1.xml-Table_1-Gene_symbol
Genes (6): GAPDH, RELA, NOS2, TNF, IL10, IL6
